Source: Rummagene, which extracts columns of genes from supplementary tables. Genes are given as human symbols even where the study used another organism, and not in the table's order.

Genes (11): KAT2B, ATP5F1B, PTEN, TEP1, RAC1, FOXO3, HLF, LEFTY2, LEMD3, FBXW7, PINK1
Column: cells-12-00378.nxml--Target_Protein
Caption: circRNAs targeting these signaling pathways can regulate HSC activation and ultimately affect liver fibrosis (**Table 1**)  Overview of the circular RNA (circRNA) associated with the activation of hepatic stellate cells (HSC)Smad7LEFTY2LEMD3Smad7PTENctBNC2Fstl1TLR4TGF-β2Smad3TLR4HLFPTENKAT2BFOXO3PINK1FBXW7RAC1ATP5BCol1a1TEP1

Paper: PMC9913196
